Paper: PMC1914362
Source: Rummagene, which extracts columns of genes from supplementary tables. Genes are given as human symbols even where the study used another organism, and not in the table's order.

Column: 1471-2377-7-17.nxml--Unnamed_0
Caption: cases were examined using immunohistochemistry for MMP-1, -2, -9 and -12, TIMP-1, -2 and -**3**  Amount of immunopositive cells at the lesion epicentre at different survival times following human SCICD68MMP-1MMP-2MMP-9MMP-12TIMP-1TIMP-2TIMP-3
Genes (6): CD68, MMP12, MMP2, MMP9, TIMP1, TIMP3
